Paper: PMC9847160
Gene lists read by software from the paper's tables and supplementary files (Rummagene). Names were converted to human gene symbols, whatever the organism studied; row order is not kept.

Column: 12935_2022_2842_MOESM1_ESM.docx-0-Gene_Symbol
Caption: Antisense oligonucleotide (ASO) medicine is currently an effective treatment for intractable diseases [**1**]  Additional file 1: Figure S1. Structure of Amido-bridged nucleic acid (AmNA) and LNA. Figure S2. SRRM4 expression in SCLC and PCa cells. Figure S3. Alternative splicing of REST by SRRM4. Figure S4. Cell viability analysis of H146 and H209 cells transfected with SRRM4 ASO. Figure S5. Cell viability analysis of A549 cells by transfecting SRRM4 ASO. Figure S6. Original image of western blot. Figure S7. Expression of SRRM4 mRNA in prostate cancer (PCa) cell lines. Figure S8. SRRM4 expression in SCLC lines (H146 and N417 cells). Table S1. REST-regulated genes decreased after transfecting SRRM4 ASO by microarray analysis
Genes (9): BEX1, RUNDC3A, CEP15, CRMP1, TSC2, CHGB, APLP1, INA, GLA
